Paper: PMC6054834
Gene lists read by software from the paper's tables and supplementary files (Rummagene). Names were converted to human gene symbols, whatever the organism studied; row order is not kept.

Column: mv-v24-471.nxml--Gene_Mutation
Genes (10): CHMP4B, CRYAA, CRYBA1, CRYBB2, FOXE3, GJA3, GJA8, HSF4, MIP, PITX3
